Paper: PMC11844049 (part 2 of 3)
Source: Rummagene, which extracts columns of genes from supplementary tables. Genes are given as human symbols even where the study used another organism, and not in the table's order.

Column: 40364_2025_744_MOESM2_ESM.xlsx-A_circRNA_information-Unnamed_5
Genes (2468): AAGAB AARS1 AASS AATF ABCA10 ABCA5 ABCC1 ABCC3 ABCC4 ABCD3 ABHD17B ABHD2 ABHD3 ABL2 ABLIM1 ABR ABTB1 ACACA ACACB ACADM ACAP2 ACBD6 ACER2 ACOT9 ACP6 ACSF3 ACSL3 ACSS1 ACTR3 ACTR6 ACVR1 ACVR1B ACVR2A ACYP2 ADAM22 ADAM32 ADAMTS17 ADAMTS6 ADAMTSL1 ADARB1 ADCY9 ADD3 ADGRA3 ADGRE5 ADGRL2 ADGRL3 ADIPOR2 ADK ADPGK AEBP2 AFAP1 AFDN AFF1 AFF2 AFF4 AFG2A AFG3L2 AFTPH AGAP1 AGGF1 AGK AGO2 AGPAT5 AGTPBP1 AHCTF1 AHI1 AKAP1 AKAP10 AKAP11 AKAP12 AKAP13 AKAP7 AKR1A1 AKT2 AKT3 ALAS1 ALG8 ALMS1 ALS2 AMBRA1 AMD1 AMFR AMOTL1 AMY2B ANK3 ANKAR ANKH ANKHD1 ANKHD1-EIF4EBP3 ANKIB1 ANKMY1 ANKRA2 ANKRD11 ANKRD12 ANKRD13C ANKRD17 ANKRD26 ANKRD27 ANKRD36 ANKRD36C ANKRD42 ANKRD46 ANKS1A ANKS4B ANKS6 ANO10 ANP32B ANP32E ANXA2 ANXA4 AP1G1 AP2A2 AP2B1 AP3B1 AP3D1 APAF1 APBB2 APLF APLP2 APOOL APP APPBP2 APPL1 ARAP2 ARCN1 AREL1 ARF4 ARFGAP2 ARFGAP3 ARFGEF1 ARFGEF2 ARFGEF3 ARHGAP10 ARHGAP12 ARHGAP17 ARHGAP26 ARHGAP32 ARHGAP35 ARHGAP5 ARHGAP6 ARHGEF10L ARHGEF12 ARHGEF19 ARHGEF28 ARHGEF7 ARHGEF9 ARID1A ARID1B ARID2 ARID4A ARID4B ARIH1 ARIH2 ARL1 ARL13B ARL8B ARMH3 ARPC1B ARPIN ARPIN-AP3S2 ARSL ASAP1 ASAP2 ASB3 ASCC3 ASH1L ASH2L ASPH ASPHD1 ASXL1 ASXL2 ATAD1 ATAD2 ATAD2B ATF2 ATF6 ATF7IP ATF7IP2 ATG16L1 ATG2B ATG7 ATL2 ATM ATOSA ATP10B ATP11B ATP11C ATP13A3 ATP23 ATP2A2 ATP2B1 ATP2B4 ATP2C1 ATP5F1C ATP5PD ATP6V0A1 ATP6V1H ATP7A ATP8A1 ATP8B1 ATP9A ATP9B ATRNL1 ATRX ATXN1 ATXN10 ATXN2 ATXN7 AURKA AUTS2 AXIN1 AXL AZIN1 B3GALNT2 B3GLCT B4GALT6 BABAM1 BACE2 BACH1 BANP BARD1 BAZ1A BAZ1B BAZ2A BAZ2B BBS9 BBX BCAR3 BCAS3 BCL11B BCL2L14 BCLAF3 BDP1 BEND3 BFAR BICRA BICRAL BIRC2 BIRC6 BIVM BKGD BLMH BMP1 BMP2K BMPR2 BNC2 BNIP2 BNIP3L BPTF BRAF BRAP BRD1 BRD10 BRF1 BRIP1 BROX BRPF3 BRWD1 BRWD3 BTAF1 BTBD10 BTBD7 BUD23 C1GALT1 C1orf116 C1orf50 C2CD3 C2orf42 C3 C3orf52 C6orf136 C8orf76 CA13 CAAP1 CACNA1C CACTIN CACUL1 CAMK1D CAMK2D CAMK2G CAMKK2 CAMKMT CAMLG CAMSAP1 CAMSAP2 CAMTA1 CANX CAP1 CAPN15 CAPN7 CAPRIN1 CAPZA1 CARD6 CARF CARHSP1 CARM1 CARMIL1 CARNMT1 CASK CASP8AP2 CAST CATSPERB CBFA2T2 CBFB CBL CBLB CBLC CBR4 CBX7 CC2D2B CCAR1 CCDC102B CCDC125 CCDC126 CCDC134 CCDC14 CCDC146 CCDC149 CCDC180 CCDC40 CCDC47 CCDC66 CCDC7 CCDC88A CCDC9 CCDC90B CCDC91 CCHCR1 CCNB1 CCNT2 CCNY CCNYL1 CCSER1 CCSER2 CCT2 CCT3 CCZ1 CCZ1B CD163L1 CD2AP CD46 CD53 CD99 CD99L2 CDC123 CDC14A CDC14B CDC40 CDC42 CDC42BPA CDC42BPB CDC73 CDCA7 CDH1 CDH17 CDK13 CDK14 CDK17 CDK19 CDK5RAP2 CDK8 CDKAL1 CDKL1 CDKL4 CDKL5 CDR2 CDYL CDYL2 CENPS-CORT CEP112 CEP128 CEP162 CEP192 CEP20 CEP290 CEP295 CEP350 CEP43 CEP70 CEP85 CEP85L CEP89 CEP95 CEPT1 CERS6 CES2 CFAP44 CFDP1 CFLAR CFTR CGN CHD1 CHD1L CHD2 CHD6 CHD7 CHD8 CHD9 CHEK2 CHIC1 CHMP4A CHMP5 CHPT1 CHRM3 CHST12 CHST15 CHSY1 CIRBP CIZ1 CLASP1 CLASP2 CLEC16A CLEC2D CLIP1 CLIP2 CLIP4 CLK1 CLK3 CLN3 CLNS1A CLPX CLTA CMPK1 CMTM3 CNIH4 CNN2 CNOT1 CNOT10 CNOT11 CNOT2 CNOT6 CNOT6L CNPY3 CNST CNTLN CNTRL CNTROB COA1 COBLL1 COG1 COG2 COG3 COP1 COPA COPG1 COQ8B CORO1C COX10 COX5A CPEB3 CPEB4 CPLANE1 CPNE1 CPNE3 CPQ CPSF2 CPSF6 CPT1A CRAMP1 CRBN CRCP CREB3L1 CREB3L2 CREBBP CREBL2 CREBRF CRIM1 CRKL CRPPA CRY2 CSDE1 CSE1L CSF2RA CSF2RB CSGALNACT2 CSNK1G3 CSPP1 CSRNP2 CSTF3 CTBP1 CTBP2 CTC1 CTCF CTDP1 CTNNA1 CTNNB1 CTNNBIP1 CTPS2 CTSZ CUL2 CUL3 CUL5 CUX1 CWC27 CWF19L1 CWF19L2 CYLD CYP2J2 CYP2U1 CYSTM1 D2HGDH DAB1 DACH1 DAGLB DAP3 DBP DCAF17 DCAF5 DCAF6 DCLK2 DCP1A DCP2 DCTN6 DCUN1D4 DDI2 DDR1 DDX10 DDX17 DDX21 DDX3Y DDX6 DEF6 DEK DENND1A DENND1B DENND2A DENND3 DENND4A DENND4C DENND5B DEPDC5 DFFA DGKD DGKE DHDDS DHRS3 DHTKD1 DHX16 DHX33 DHX34 DHX35 DIAPH1 DIDO1 DIP2C DIPK2A DIS3L2 DKC1 DLAT DLG1 DLG5 DMBT1 DMC1 DMXL1 DMXL2 DNA2 DNAAF11 DNAAF5 DNAH14 DNAI4 DNAJB12 DNAJC1 DNAJC11 DNAJC2 DNAJC3 DNAJC5 DNAJC6 DNM1L DNM2 DNMT1 DNTTIP2 DOCK1 DOCK11 DOCK5 DOCK6 DOCK7 DOP1B DOT1L DPY19L1 DRAM1 DRC8 DROSHA DTNBP1 DTWD2 DUS2 DUSP16 DYM DYNC1H1 DYNC1LI1 DYNC1LI2 DYNC2I1 DYNC2LI1 DYRK1A EAF2 ECE1 ECPAS ECSIT EDC3 EDEM3 EDIL3 EEA1 EEF1AKMT1 EEF2K EEFSEC EFCAB13 EFL1 EFR3A EGLN3 EHBP1 EHMT1 EIF3A EIF3D EIF3E EIF3H EIF3J EIF3M EIF4E3 EIF4ENIF1 EIF4G3 EIF5 ELF1 ELF2 ELK4 ELMOD3 ELOA ELP2 ELP3 EMB EMC2 EMILIN2 EML4 EMSY ENC1 ENGASE ENOPH1 EP300 EPB41 EPB41L2 EPB41L4B EPB41L5 EPCAM EPHB2 EPHB4 EPHX2 EPN2 EPRS1 EPS15 EPS8 EPSTI1 ERBB2 ERBB3 ERBIN ERC1 ERCC4 ERCC5 ERCC6 ERCC6L2 ERGIC1 ERGIC2 ERI3 ERICH1 ERMARD ESCO1 ESRP1 ESYT2 ETFA ETNK1 ETV6 EVC2 EVI5 EVPL EXO5 EXOC2 EXOC5 EXOC6 EXOC6B EXOSC1 EXT2 EXTL3 EYA3 EZH1 EZH2 FAF1 FAM114A2 FAM117B FAM120A FAM120B FAM135A FAM13B FAM168B FAM169A FAM193A FAM193B FAM20B FAM216A FANCB FANCL FAR2 FARP2 FARS2 FARSA FASTKD1 FAT1 FAT3 FBLIM1 FBRS FBXL13 FBXL17 FBXL2 FBXL3 FBXL4 FBXL5 FBXO11 FBXO7 FBXO9 FBXW11 FBXW4 FBXW7 FBXW8 FCGBP FCHO2 FCHSD2 FCSK FEM1C FGD4 FGD6 FGFR1 FGFR2 FGGY FHIP1A FHIT FIP1L1 FKBP3 FKBP5 FKBP8 FKBP9 FLI1 FLNB FLVCR1 FMC1-LUC7L2 FMN1 FMNL2 FNBP4 FNDC3A FNDC3B FNIP1 FNTA FOCAD FOXJ3 FOXK2 FOXN2 FOXN3 FOXO1 FOXP1 FRMD4A FRYL FTO FUNDC1 FUT8 FXR1 G3BP1 GAB1 GABPB1 GABPB2 GABRB2 GALK2 GALNT7 GALNT8 GANAB GAPVD1 GARNL3 GARRE1 GARS1 GAS7 GATAD2A GATAD2B GCC2 GCLM GCN1 GCNT1 GDAP2 GDI2 GFM2 GFPT1 GGA3 GGCX GIGYF2 GIN1 GINM1 GIT2 GKAP1 GLB1 GLCCI1 GLCE GLE1 GLG1 GLI1 GLI3 GLIS2 GLIS3 GLS GMDS GMIP GMPS GNAQ GNB1 GNB4 GNPTG GOLGA1 GOLGA4 GOLGA5 GOLIM4 GOLM1 GOLM2 GOLPH3 GON4L GOSR1 GPATCH1 GPATCH2L GPBP1 GPBP1L1 GPD1L GPN3 GPR137B GRAMD4 GRHL2 GRHPR GRK3 GRM8 GSDMB GSE1 GSK3B GSPT1 GSR GTF2F2 GTF2H3 GTF2I GTF3C1 GTF3C2 GUCY1A1 GUCY1A2 GUCY2C GUSB H2AZ2 HABP4 HACD1 HACE1 HAGH HAS2 HAT1 HAUS4 HAUS6 HBS1L HDAC9 HDGFL3 HECTD1 HECTD2 HECTD4 HELZ HERC1 HERC2 HERC4 HERPUD2 HGS HGSNAT HIBADH HIF1A HIKESHI HINFP HIPK2 HIPK3 HIVEP3 HLCS HM13 HMBOX1 HMG20A HMGCL HMGCS1 HMGCS2 HNRNPA2B1 HNRNPC HNRNPM HOMER1 HOOK3 HP1BP3 HPRT1 HPS4 HPS5 HROB HSDL2 HSPA4 HSPA9 HTR4 HTT HUWE1 HYCC1 IARS1 IBTK ICA1 ICE2 IDE IFI30 IFNGR2 IFNLR1 IFT122 IFT46 IFT81 IGF1R IGF2R IKBKB IKZF1 IL15RA IL27RA IL4R IL6ST ILF2 ILKAP ILRUN IMMP1L INAVA ING5 INO80 INPP5B INTS2 INTS4 INTS6L INTU IPO7 IPO9 IQCM IQGAP1 IQGAP2 IRAK3 ISOC1 IST1 ITCH ITFG2 ITGA1 ITGA7 ITGA8 ITGAL ITGAM ITGB3BP ITGB6 ITPA ITPKC ITPR2 ITPRID2 ITSN2 JAK1 KANK1 KANK2 KANSL1 KANSL1L KANSL2 KAT6A KAT6B KATNAL1 KATNAL2 KATNIP KCMF1 KCNN2 KCNQ1 KCTD3 KDM1A KDM1B KDM3B KDM4B KDM4C KDM5A KDM7A KDM8 KHDC4 KHDRBS1 KIAA0319L KIAA1191 KIAA1217 KIAA1671 KIAA1958 KIDINS220 KIF16B KIF20B KIF2C KIF5B KIFAP3 KITLG KLC1 KLHDC1 KLHDC10 KLHDC4 KLHL2 KLHL24 KLHL3 KLHL8 KMT2A KMT2C KMT2E KMT5B KNL1 KNTC1 KPNA5 KPNB1 KRABD5 KREMEN1 KTN1 L3MBTL4 LACTB2 LAMB1 LARGE1 LARP1B LARP4 LARP4B LATS1 LAX1 LBR LCAT LCK LCLAT1 LCOR LCORL LDLR LDLRAD3 LDLRAD4 LEMD3 LEPROTL1 LETMD1 LGALS4 LHFPL2 LIFR LIG3 LIMK1 LIMK2 LINS1 LIPH LMBR1 LMBR1L LMTK2 LNPEP LNPK LONP2 LPAR1 LPAR3 LPGAT1 LPIN1 LPP LRBA LRCH1 LRCH3 LRIG1 LRP11 LRP5 LRP6 LRPPRC LRRFIP2 LRRK1 LSM14A LSM8 LUC7L2 LUC7L3 LYN LYST LZIC MACC1 MACF1 MAD1L1 MAGED1 MAGI1 MAGI2 MAGI3 MALT1 MAML2 MAML3 MAN1A2 MAN2A1 MANBA MAP2K4 MAP2K5 MAP3K1 MAP3K13 MAP3K21 MAP3K4 MAP3K5 MAP3K9 MAP4 MAP4K3 MAP7 MAP7D1 MAPK1 MAPK6 MAPK8 MAPK9 MAPKAP1 MAPKAPK5 MARCHF6 MARCHF7 MARCHF8 MARK3 MARK4 MARVELD2 MAST3 MASTL MATR3 MBD2 MBD5 MBNL1 MBOAT2 MBTD1 MCCC1 MCCC2 MCM3 MCM3AP MCM6 MCTP1 MCTP2 MCU MDM2 MDN1 ME2 MED13 MED13L MED4 MEF2A MEIS3 MESD MET METAP2 METTL25 METTL3 METTL6 METTL8 MFAP1 MFN1 MFN2 MFSD8 MGA MGAT5 MGLL MGST2 MIA2 MIB1 MID1 MID2 MIER1 MIER2 MIGA1 MIMS1 MINAR1 MINDY3 MIPOL1 MIS18BP1 MISP MITD1 MKLN1 MKRN2 MLH3 MLLT1 MLLT3 MMD MMP12 MMS19 MNAT1 MND1 MNT MOB1A MORC3 MORN2 MPND MPP1 MPV17L MPZL1 MRE11 MROH7 MRPL22 MRPL47 MRPS35 MRPS5 MRPS6 MRRF MRS2 MRTFA MSH3 MTA3 MTCH2 MTCL1 MTDH MTHFD2L MTM1 MTMR1 MTMR10 MTMR3 MTNAP1 MTO1 MTR MTRF1 MTUS1 MTX2 MVB12B MVP MYBL2 MYCBP2 MYH14 MYH9 MYO10 MYO19 MYO1E MYO1F MYO5B MYO5C MYO9A MYO9B MYOCD MYOF MYSM1 N4BP1 N4BP2L2 NAA15 NAA16 NAA25 NAA35 NAALADL2 NAB1 NAE1 NAGPA NAP1L4 NAPB NAPEPLD NAPG NARF NARS1 NAXD NBAS NBEAL1 NBR1 NCAPG NCAPG2 NCBP3 NCEH1 NCKAP1 NCOA1 NCOA2 NCOA3 NCOA4 NCOA6 NCOR1 NCOR2 NDC1 NDFIP2 NDUFA10 NDUFA13 NDUFB2 NDUFS1 NDUFS4 NEBL NECTIN3 NEDD4L NEDD9 NEIL3 NEK1 NEK4 NEK6 NEK9 NEMF NEO1 NETO2 NF1 NFAT5 NFATC2 NFATC3 NFE2L2 NFIB NFIX NFKB1 NFX1 NHLRC2 NHSL1 NIPBL NIPSNAP2 NKAP NLK NMD3 NMNAT1 NMRAL1 NMRK1 NMT1 NNT NOL10 NOLC1 NOM1 NOP14 NOP58 NOPCHAP1 NOX1 NPAS3 NPAT NPEPPS NPHP1 NPHP3 NPHP4 NPLOC4 NPM1 NPNT NPRL3 NR2C2 NR3C1 NR3C2 NR5A2 NRDC NRIP1 NRXN3 NSD1 NSD2 NSD3 NSMAF NSMCE4A NSUN2 NT5C3A NUCB1 NUCKS1 NUDC NUFIP2 NUP153 NUP205 NUP35 NUP50 NUP54 NUP98 NVL NXPE4 OAT OCRL ODR4 OGA OGDH OGG1 OMA1 OPHN1 OPTN ORC2 ORC4 ORC5 OSBPL10 OSBPL2 OSBPL9 OTUD4 OTUD7B OTULIN OXCT1 OXNAD1 P3R3URF-PIK3R3 P4HB PABPC1 PACSIN2 PAFAH1B2 PAIP2 PAK1IP1 PAK2 PALB2 PALM2AKAP2 PALS1 PALS2 PAN3 PANK2 PAPOLA PAPSS1 PARD3 PARD3B PARG PARM1 PARN PARP12 PARP4 PARP8 PASK PATJ PATL1 PAWR PCCA PCCB PCDH7 PCED1B PCLO PCM1 PCMT1 PCMTD1 PCNT PCNX1 PCNX2 PCNX4 PCSK5 PCSK6 PDCD11 PDCD4 PDCD6IP PDE3A PDE3B PDE4B PDE4D PDE7B PDE8A PDHX PDIA3 PDIA4 PDIA6 PDK1 PDLIM5 PDS5A PDS5B PDSS2 PDXDC1 PDXK PDZRN3 PEAK1 PECAM1 PER2 PEX1 PEX13 PEX6 PFDN2 PFKP PGAP1 PGAP3 PGPEP1 PGS1 PHACTR2 PHACTR4 PHAX PHC3 PHF12 PHF14 PHF2 PHF20 PHF20L1 PHF21A PHF3 PHF7 PHF8 PHIP PHKB PHLDB2 PHLDB3 PHLPP2 PHRF1 PI4KB PIAS1 PIAS2 PIBF1 PICALM PIGN PIK3C2B PIK3C3 PIK3CA PIK3CB PIK3R1 PIKFYVE PILRB PIP4K2B PIP5K1C PISD PITPNA PITPNB PITPNM2 PIWIL4 PKN1 PKN2 PLA2G4A PLCE1 PLCG2 PLCL2 PLD1 PLEKHA2 PLEKHH2 PLEKHM1 PLEKHM2 PLEKHM3 PLOD2 PLPBP PLS1 PLXNA2 PLXNC1 PMS1 PNISR PNN PNRC1 POC1B POC5 POF1B POGZ POLA1 POLB POLD1 POLD3 POLE2 POLI POLK POLL POLR2A POLR3C POLR3GL POM121 POMT1 PPA1 PPA2 PPARA PPARG PPFIA1 PPFIBP2 PPHLN1 PPIG PPIL2 PPM1B PPM1D PPP1CB PPP1R12A PPP1R12C PPP1R13B PPP1R13L PPP1R2 PPP1R21 PPP2R1B PPP2R3B PPP2R3C PPP2R5A PPP2R5C PPP3CB PPP3CC PPP4R1 PPP4R3A PPP5C PPP6R2 PPP6R3 PPWD1 PRDM2 PRDM4 PRDM5 PRELID2 PREX1 PRH1 PRIMPOL PRKACB PRKAG2 PRKAR1B PRKCA PRKCB PRKCSH PRKD3 PRKDC PRKG1 PRKRIP1 PRMT2 PRMT5 PROX1 PRPF40A PRPSAP1 PRPSAP2 PRR12 PRR14L PRR5-ARHGAP8 PRR5L PRRC2B PRRC2C PRRG1 PRSS12 PRUNE1 PRUNE2 PSD3 PSEN1 PSMA7 PSMB1 PSMB5 PSMC2 PSMD1 PSMD14 PSMD5 PSME3 PSME4 PTBP2 PTBP3 PTEN PTER PTGES3 PTGR1 PTK2 PTP4A2 PTPDC1 PTPN12 PTPN13 PTPN21 PTPN22 PTPN4 PTPRA PTPRG PTPRK PTPRM PTTG1IP PUM1 PUM2 PUS7 PWWP2A QKI QRICH2 QSER1 QTMAN R3HCC1L R3HDM1 R3HDM2 RAB11FIP1 RAB11FIP5 RAB18 RAB1A RAB21 RAB23 RAB27A RAB2A RAB3D RAB3GAP1 RAB3GAP2 RAB3IP RAB5A RAB5IF RAB6A RAB7A RABGAP1 RABGGTA RACK1 RAD18 RAD23B RAD54L2 RALBP1 RALGAPA2 RALGAPB RALY RANBP17 RANBP2 RANBP9 RAP1A RAPGEF1 RAPGEF2 RAPGEF5 RARS1 RASA1 RASA2 RASA3 RASSF3 RAVER2 RBBP8 RBFOX2 RBL1 RBL2 RBM14-RBM4 RBM23 RBM25 RBM27 RBM33 RBM39 RBM41 RBM47 RBM5 RBM6 RBMS3 RBPMS RBX1 RC3H1 RC3H2 RCAN3 RCL1 RCOR1 RDH11 RDX RELB RELCH RELL1 REPS1 REPS2 RERE REV1 REV3L REXO4 RFC1 RFWD3 RGL3 RGS10 RGS12 RHBDD1 RHBDL2 RHEB RHOBTB3 RHOF RHPN2 RIC8B RICTOR RILPL1 RIMS1 RIN2 RIPK1 RIT1 RLF RMDN2 RMDN3 RMND5A RNASEH2B RNF10 RNF111 RNF115 RNF13 RNF138 RNF145 RNF149 RNF168 RNF169 RNF19A RNF19B RNF213 RNF214 RNF216 RNF217 RNF34 RNF38 RNF4 RNGTT RO60 ROCK1 ROCK2 RPA1 RPAP2 RPE RPH3AL RPL14 RPN2 RPRD1A RPRD1B RPS5 RPS6KA3 RPS6KA5 RPS6KB1 RPS6KC1 RPSA2 RPTOR RREB1 RSBN1L RSF1 RSL1D1 RSRC1 RSRC2 RSU1 RTN4 RUFY2 RUFY3 RUNX1 RUNX1T1 RUNX2 RUSC2 RYK SAFB SAFB2 SAMD12 SAMHD1 SANBR SAP130 SAR1A SATB1 SATB2 SAV1 SBDS SBF2 SBNO1 SBNO2 SCAF11 SCAF8 SCAI SCAMP1 SCAP SCAPER SCARF1 SCCPDH SCFD1 SCLT1 SCMH1 SCNM1 SCYL2 SDCCAG8 SDE2 SDF4 SDK1 SEC11A SEC22A SEC23A SEC23B SEC24A SEC24B SEC31A SEC62 SEC63 SEL1L3 SELENOI SEMA3C SEMA4B SEMA4G SENP2 SENP5 SENP6 SEPSECS SEPTIN10 SEPTIN11 SEPTIN2 SEPTIN6 SEPTIN7 SEPTIN9 SERGEF SERPINB1 SERPINE2 SETBP1 SETD2 SETD3 SETD5 SETDB2 SF3B3 SFMBT1 SFMBT2 SGMS1 SGPL1 SH2B3 SH3D19 SH3GLB1 SH3PXD2A SH3RF1 SHANK2 SHF SHKBP1 SHLD2 SHOC1 SHOC2 SHPRH SHQ1 SHROOM2 SHROOM3 SHROOM4 SIAE SIK3 SIL1 SIMC1 SIN3A SIPA1L1 SIPA1L2 SIPA1L3 SIRAL2 SIRT5 SKA3 SKAP2 SKIL SKP1 SLAIN1 SLAIN2 SLC11A2 SLC12A2 SLC15A4 SLC1A4 SLC20A2 SLC22A23 SLC22A3 SLC25A16 SLC25A24 SLC25A26 SLC26A2 SLC26A3 SLC2A13 SLC30A6 SLC30A7 SLC30A9 SLC33A1 SLC35D2 SLC37A3 SLC38A1 SLC38A10 SLC38A7 SLC39A10 SLC39A5 SLC39A8 SLC41A2 SLC43A1 SLC44A4 SLC45A4 SLC4A4 SLC4A7 SLC60A2 SLC6A6 SLC7A6 SLC8A1 SLC9A1 SLC9A2 SLC9D1 SLCO4A1 SLCO5A1 SLF1 SLF2 SLFN12L SLK SLMAP SLTM SLX4IP SMAD2 SMAD4 SMAD5 SMARCA2 SMARCA5 SMARCC1 SMARCC2 SMC1A SMC3 SMC4 SMG1 SMO SMYD3 SND1 SNRK SNRNP48 SNTB2 SNX1 SNX11 SNX13 SNX25 SNX27 SNX5 SNX6 SOAT1 SOBP SOCS7 SOD2 SORBS1 SOS1 SOS2 SOX13 SP100 SP140 SP2 SP3 SPAG1 SPAG16 SPAG9 SPAST SPATA13 SPATA6 SPATA7 SPATS2 SPATS2L SPECC1 SPECC1L SPEN SPG11 SPG21 SPG7 SPI1 SPICE1 SPIDR SPIN1 SPPL2A SPPL3 SRBD1 SRCAP SRFBP1 SRPK1 SRPK2 SRSF4 SSBP2 SSH2 SSR1 ST3GAL5 ST7L ST8SIA4 STAG1 STAM STAMBPL1 STARD10 STAT3 STAU2 STIL STK3 STK33 STK38 STK39 STK4 STK40 STON1-GTF2A1L STRN STRN3 STT3B STX12 STX17 STX1A STX5 STX6 STXBP3 STXBP4 STXBP5 STXBP6 SUCLG2 SUCO SUGP1 SUGT1 SUMF1 SUN1 SUPT16H SUPT20H SUPT5H SUSD1 SUV39H2 SUZ12 SVIL SWAP70 SWT1 SYMPK SYNCRIP SYNE1 SYNE2 SYNRG SYPL1 SYTL2 TAB2 TACC1 TACC2 TADA2A TAF2 TAF4 TAF4B TAF6L TAGLN2 TAMM41 TANC1 TANGO2 TANGO6 TANK TAOK3 TARS2 TARS3 TASOR TASOR2 TASP1 TAX1BP1 TBC1D1 TBC1D12 TBC1D14 TBC1D22A TBC1D23 TBC1D2B TBC1D30 TBC1D31 TBCD TBCE TBCEL TBCK TBPL1 TC2N TCEA3 TCEANC TCF12 TCF20 TCF25 TCF4 TCTN1 TDG TDRD3 TEAD1 TENT2 TENT4A TEP1 TERF2 TET1 TET2 TET3 TEX10 TEX2 TEX9 TFAP4 TFDP2 TFEC TFRC TGFB1 TGFBR2 TGFBR3 TGS1 THADA THAP4 THEMIS2 THNSL2 THSD1 THSD4 TIA1 TIAL1 TIMM23 TIMMDC1 TJP1 TJP2 TLCD4 TLDC2 TLE1 TLE4 TLK1 TLK2 TLL1 TLN2 TLR6 TM2D1 TM7SF3 TM9SF2 TM9SF3 TMBIM4 TMC5 TMCC1 TMED2 TMEM106B TMEM116 TMEM117 TMEM135 TMEM138 TMEM161B TMEM164 TMEM165 TMEM181 TMEM184B TMEM184C TMEM236 TMEM245 TMEM268 TMEM38A TMEM38B TMEM50A TMEM59 TMEM71 TMEM87A TMLHE TMOD2 TMOD3 TMPO TMPRSS2 TMTC1 TMTC2 TNFRSF10B TNFRSF11A TNFRSF21 TNIK TNKS2 TNPO1 TNPO2 TNPO3 TNRC6C TNS3 TNXB TOLLIP TOM1L1 TOP1 TOP6BL TOR1B TOX TP53BP2 TPCN1 TPM1 TPM3 TPM4 TPP2 TPST1 TPT1 TRA2B TRABD2A TRAF3 TRAF5 TRAPPC10 TRAPPC6B TRAPPC8 TRAPPC9 TRIM11 TRIM2 TRIM24 TRIM33 TRIM35 TRIM36 TRIM69 TRIO TRIP11 TRIP12 TRIT1 TRMT11 TRMT2B TRNT1 TRPC1 TRPM4 TRPM7 TRRAP TRUB1 TSEN2 TSGA10 TSHZ1 TSHZ2 TSLIG1 TSN TSPAN15 TTBK2 TTC1 TTC13 TTC28 TTC3 TTC39B TTC39C TTLL1 TTLL5 TTLL7 TUBGCP3 TUBGCP4 TUBGCP5 TULP4 TUT4 TUT7 TXNDC11 TXNDC16 TXNL4B TXNRD3 UBA2 UBA52 UBAC2 UBAP2 UBAP2L UBE2D2 UBE2G1 UBE2J1 UBE2K UBE2Q2 UBE2R2 UBE2V2 UBE3A UBE3C UBE3D UBE4B UBN2 UBP1 UBQLN1 UBR1 UBR2 UBR3 UBR4 UBR5 UBXN2A UBXN4 UBXN7 UCK2 UGGT2 UGP2 UGT8 UHRF2 UIMC1 UMAD1 UMPS UNC13B UPF2 UQCC1 UQCRC2 URI1 USO1 USP1 USP10 USP13 USP14 USP22 USP25 USP3 USP30 USP31 USP32 USP33 USP34 USP36 USP4 USP42 USP45 USP46 USP48 USP53 USP54 USP6NL USP7 USP8 USPL1 UTP18 UTP4 UTRN UXS1 VAMP3 VANGL1 VAPA VAPB VASP VCAN VDAC2 VDAC3 VIL1 VIRMA VMP1 VPS13A VPS13B VPS13C VPS13D VPS35 VPS35L VPS36 VPS37A VPS50 VPS8 VRK1 VRK2 VRK3 VWA5A VWA8 WAC WAPL WASHC3 WDFY1 WDFY3 WDPCP WDR1 WDR20 WDR26 WDR31 WDR33 WDR37 WDR41 WDR44 WDR59 WDR7 WDR83 WDR89 WIPI1 WSB1 WSCD1 WWC3 XPNPEP3 XPO1 XPO6 XPR1 XRN1 XRN2 XYLT1 YAF2 YAP1 YEATS2 YES1 YIPF4 YIPF6 YME1L1 YPEL2 YTHDF1 YTHDF2 YTHDF3 YWHAE YY1AP1 ZBTB1 ZBTB11 ZBTB16 ZBTB20 ZBTB35 ZBTB38 ZBTB40 ZBTB44 ZBTB46 ZC3H12B ZC3H12C ZC3H13 ZC3H14 ZC3H18 ZC3H6 ZC3H7A ZC3H7B ZC3HC1 ZCCHC17 ZCCHC2 ZCCHC4 ZCCHC7 ZDBF2 ZDHHC20 ZDHHC21 ZDHHC3 ZDHHC4 ZDHHC5 ZDHHC7 ZEB1 ZFAND1 ZFAND6 ZFAT ZFC3H1 ZFHX3 ZFPM2 ZFR ZFX ZFY ZFYVE1 ZFYVE16 ZFYVE26 ZFYVE27 ZGRF1 ZHX3 ZKSCAN1 ZMPSTE24 ZMYM1 ZMYM2 ZMYM4 ZMYM5 ZMYND11 ZMYND8 ZNF124 ZNF133 ZNF142 ZNF148 ZNF160 ZNF207 ZNF208 ZNF215 ZNF236 ZNF250 ZNF268 ZNF277 ZNF292 ZNF3 ZNF346 ZNF362 ZNF394 ZNF398 ZNF430 ZNF44 ZNF451 ZNF462 ZNF470 ZNF493 ZNF512 ZNF516 ZNF518A ZNF525 ZNF532 ZNF544 ZNF562 ZNF564 ZNF566 ZNF577 ZNF585B ZNF586 ZNF608 ZNF609 ZNF638 ZNF644 ZNF652 ZNF680 ZNF701 ZNF707 ZNF710 ZNF737 ZNF766 ZNF780B ZNF789 ZNF79 ZNF800 ZNF81 ZNF823 ZNF827 ZNF841 ZNF880 ZNF91 ZNFX1 ZNRF2 ZRANB1 ZSWIM5 ZSWIM6 ZUP1 ZZEF1 ZZZ3

Column: 40364_2025_744_MOESM2_ESM.xlsx-B_DE_circRNAs-Unnamed_6; 40364_2025_744_MOESM2_ESM.xlsx-C_Comparison_with_other_dataset-Unnamed_6
Genes (31): ANKRD12 ANKRD17 APLF ATXN1 CORO1C CSNK1G3 DNAI4 EPB41L2 FCHO2 FGD4 FNDC3B HIPK3 KLHL8 LPAR1 MGA N4BP2L2 PCMTD1 PLCE1 RBM23 RELL1 RHOBTB3 SCMH1 SLC8A1 SMARCA5 SPECC1 UBXN7 VAMP3 VRK1 YY1AP1 ZNF609 ZNF91

Column: 40364_2025_744_MOESM2_ESM.xlsx-B_DE_circRNAs-Unnamed_7; 40364_2025_744_MOESM2_ESM.xlsx-C_Comparison_with_other_dataset-Unnamed_7
Genes (29): ANKRD12 ANKRD17 APLF ATXN1 CORO1C DNAI4 EPB41L2 FCHO2 FGD4 FNDC3B HIPK3 KLHL8 LPAR1 MGA N4BP2L2 PCMTD1 PLCE1 RBM23 RELL1 SCMH1 SLC8A1 SMARCA5 SPECC1 UBXN7 VAMP3 VRK1 YY1AP1 ZNF609 ZNF91

Column: 40364_2025_744_MOESM2_ESM.xlsx-D_Single-cell_data-Annotation
Genes (42): AFF3 ANKRD12 ANKRD17 APLF ATXN1 CIRBP CORO1C CSDC2 CSNK1G3 DNAI4 EPB41L2 FCHO2 FGD4 FNDC3B HIPK3 KLHL8 LPAR1 MBNL1 MGA N4BP2L2 NOVA1 PCMTD1 PLCE1 RBM23 RBMS3 RBPMS2 RELL1 RHOBTB1 RPL22 SCMH1 SLC8A1 SMAD9 SMARCA5 SPECC1 SRSF5 TNRC6B UBXN7 VAMP3 VRK1 YY1AP1 ZNF609 ZNF91

Column: 40364_2025_744_MOESM4_ESM.xlsx-C_circRNA_int_correlations-Unnamed_2
Genes (114): ACIN1 ADAR AIFM1 AKAP8L AUH BCCIP BUD13 CAPRIN1 CELF2 CNBP CPSF6 CPSF7 CSTF2T DDX24 DDX3X DDX42 DDX54 DDX59 DGCR8 DHX9 DICER1 DKC1 EFTUD2 EIF3D EIF4A3 EIF4G1 EIF4G2 ELAVL1 EWSR1 FAM120A FASTKD2 FBL FIP1L1 FKBP4 FMR1 FTO FUS FXR1 FXR2 GNL3 GPKOW GRWD1 GTF2F1 HNRNPA1 HNRNPA2B1 HNRNPC HNRNPK HNRNPL HNRNPM HNRNPU HNRNPUL1 IGF2BP1 IGF2BP2 IGF2BP3 ILF3 LARP4 LARP4B LARP7 LIN28A LIN28B LSM11 METTL14 METTL3 MOV10 MSI2 MTPAP NOP56 NOP58 NPM1 NUDT21 NUMA1 PCBP2 PPIG PRPF8 PTBP1 RANGAP1 RBFOX2 RBM15 RBM22 RBM27 RBM47 RPS3 RTCB SAFB2 SF3A3 SF3B1 SF3B4 SLBP SLTM SMNDC1 SND1 SRSF1 SRSF10 SRSF3 SRSF7 SRSF9 TAF15 TARBP2 TARDBP TNRC6A TRA2A U2AF1 U2AF2 UCHL5 UPF1 VIM XRN2 YTHDC1 YTHDF1 YTHDF2 YWHAG ZC3H7B ZNF184 ZNF622

Column: 40364_2025_744_MOESM4_ESM.xlsx-F_miRNA_target_interactions-Unnamed_2
Genes (1107): AASDHPPT ABCA6 ABCC3 ABCF1 ABHD15 ABHD18 ABL2 ACAA2 ACER2 ACOT9 ACTG1 ACTL9 ACTR5 ACVR1 ACVR1B ACVR1C ADAR ADAT2 ADCY2 ADCY9 ADH4 ADIPOR1 ADNP2 AFF1 AFF2 AGAP9 AGMO AGR2 AGTPBP1 AK1 AK3 AKAIN1 AKAP5 AKAP6 AKIRIN1 AKR7L AKT1S1 ALB ALDOA ALG1 ALG14 ALMS1 ALOX15 ALOX5AP ALX1 AMDHD2 AMER1 ANG ANGEL2 ANKRD11 ANKRD36 ANTXR1 AP1S1 AP2M1 AP4E1 APOBEC3A AR ARGFX ARHGAP35 ARHGEF5 ARID3B ARSL ART4 ASB6 ATAD3C ATF6B ATG2A ATP11A ATP1A1 ATP1A2 ATP2A2 ATP5F1A ATP5MC1 ATP8B1 ATXN3 B2M B4GALT5 BAAT BACE2 BAMBI BARHL1 BCAR1 BCL7B BCR BDP1 BID BLOC1S6 BMERB1 BMF BMPR1A BMS1 BNIP2 BORCS7 BRMS1L BROX BRWD3 BSG BSN BTBD19 BTG2 BTLA BTN3A2 BUB3 C14orf180 C15orf61 C19orf47 C1orf115 C2orf68 C3orf62 C5orf46 C6orf132 CACNA1A CACNG8 CAMKK2 CAPZA1 CARNS1 CASP10 CASZ1 CBX1 CBX5 CCDC117 CCDC142 CCDC170 CCDC71L CCDC90B CCNA2 CCND1 CCNG1 CCS CD82 CDC34 CDC37 CDC73 CDH12 CDK10 CDK15 CDK16 CDK6 CDKL1 CDKN1A CDKN2A CEBPG CENPM CEP152 CEP19 CEP89 CES1 CGAS CGN CHAF1B CHD4 CHDH CHEK1 CHIC2 CHST11 CHSY1 CHTOP CISD2 CKAP2L CKS1B CLEC17A CLIC1 CLK4 CLN8 CLOCK CLPP CMBL CMTM6 CNBP CNDP1 CNNM3 CNTF COA7 COL22A1 COL4A6 COL9A1 COLGALT1 COMMD9 COTL1 COX8A COXFA4 COXFA4L3 CPAP CPNE6 CPSF1 CPT1A CREB5 CREBRF CRISPLD2 CRKL CSNK1E CTCFL CYB561A3 CYCS CYLD CYP20A1 CYP2S1 CYP2W1 DARS1 DBT DCAF16 DCAF7 DCAF8 DCAKD DCBLD2 DCP1A DDX19A DDX19B DDX52 DENND2C DENND4C DENND6A DEPDC1B DEPTOR DGCR8 DGKE DHX33 DIPK2B DLC1 DMD DMTF1 DMXL1 DNAJB13 DNAL1 DNASE2 DNLZ DNPEP DOCK11 DPH1 DPP8 DPYSL3 DPYSL5 DSG2 DUSP3 DYRK1A DYRK2 E2F3 E2F4 ECE1 EDA2R EEF1A1 EEF2K EEIG2 EFNB1 EHD2 EHD3 EIF4E EIF4H EIF5AL1 ELAVL1 ELF4 ELFN1 ELK1 ELOVL6 EMC3 EN1 EN2 ENOX2 ENPP6 EPHA4 EPHA5 ERBB3 ERC1 ERGIC1 ERVMER34-1 ESCO1 ESF1 ESYT2 F2 FADS6 FAM162A FAM184B FAM229B FAM241A FAM9B FANCC FASN FAXC FBRSL1 FBXL13 FBXL2 FBXO27 FBXW7 FFAR1 FGB FGD4 FGF14 FHL2 FICD FITM2 FKBP4 FKBP8 FLG2 FLVCR1 FMN1 FN3K FOSL1 FOXC1 FOXJ2 FOXJ3 FOXN3 FOXO1 FOXO3 FPR1 FRMPD3 FUS G3BP1 G3BP2 GALNT6 GALT GAN GAPVD1 GARIN1A GDA GDE1 GDF7 GFRA1 GGT7 GID4 GINM1 GINS4 GK5 GLA GLCE GLG1 GLRA2 GLRX5 GMEB1 GMEB2 GMPS GNA14 GNB4 GNE GOLGB1 GORASP2 GPN2 GPR107 GPR155 GPR156 GPR26 GPSM2 GRK4 GSTK1 GSTM3 GSTM5 GSTO1 GTF2F1 GTF2H3 GZMM H2AC12 H2AZ1 H2BC15 HACD4 HAND2 HARBI1 HAS3 HBS1L HDAC7 HDGF HEATR5A HEBP2 HEYL HIF3A HIPK3 HLA-A HLA-E HMGN1 HNF4A HNRNPA1 HNRNPA2B1 HNRNPAB HNRNPC HNRNPD HNRNPH1 HNRNPR HNRNPUL1 HOPX HOXA13 HPN HS3ST1 HS6ST3 HSD3B1 HSPA1B HSPA4 HSPA4L HSPA6 HSPD1 IARS2 IBA57 ICA1L ICOSLG IDH3B IDS IER3 IER3IP1 IFITM1 IFNAR1 IFT38 IFT54 IGF1R IGFBP5 IGLON5 IHO1 IL18 IL1R1 IL1RAPL1 IL2RA INF2 INO80 INTS4 IPO5 IPO9 IRF1 ISYNA1 IYD JAKMIP2 JARID2 JPH2 JTB KANK2 KAT7 KBTBD2 KBTBD6 KCMF1 KCNA7 KCNB1 KCNE4 KCNRG KDELR1 KDM6B KIAA0586 KIAA0930 KIAA1143 KIAA1958 KIF1B KIF23 KLC1 KLF10 KLF12 KLHL21 KLHL25 KLHL27 KLHL7 KLK2 KPNA4 KPNA5 KRABD2 KREMEN1 KRI1 KRT80 LAD1 LAIR1 LAPTM4A LARS1 LATS2 LDB1 LDHB LEAP2 LEFTY1 LHFPL6 LIMD2 LIMS1 LIN52 LIPG LMLN LMOD3 LRAT LRCH3 LRIG2 LRIT3 LRP10 LRP4 LRPAP1 LRPPRC LRRC3C LRRC45 LRRC58 LRTOMT LUZP1 LYN LYPLA1 LYRM4 LZIC MAF MAFF MAGT1 MAML1 MANEAL MAP2 MAP2K2 MAP3K2 MAP4K2 MAPK1 MAPK14 MAPK8IP3 MAPKAPK5 MASTL MAT2A MAZ MCAM MCM3 MCM7 MCM8 MCU MEAF6 MED16 MED24 MED7 MEGF9 MEMO1 METTL27 METTL4 MGAT1 MGRN1 MICA MIEF1 MIMS2 MINDY2 MIOX MITF MKLN1 MKRN1 MLN MLXIP MMP11 MMP23B MOCOS MOGAT1 MOGAT3 MORC3 MORN2 MPLKIP MRI1 MRM2 MRPL17 MRPL37 MRPL57 MRPL9 MRPS10 MRPS16 MRPS23 MRPS25 MS4A1 MSANTD4 MSI1 MSRB1 MSRB3 MT-CO2 MT-ND6 MT1A MT1E MTAP MTDH MTFR1 MTHFD1 MTMR10 MTO1 MYCBP MYH10 MYH2 MYH9 MYLIP MYLK3 MYO10 MYO6 MYOZ3 MZF1 NAA50 NACC1 NAGK NCAN NCBP3 NCDN NDUFAF3 NEK4 NEMP2 NETO2 NFIX NFX1 NGDN NHS NHSL2 NIFK NKD1 NKD2 NKIRAS2 NKPD1 NLGN4X NLN NME2 NOA1 NOB1 NOS1 NPAS3 NPLOC4 NRIP1 NRL NSUN5 NUBPL NUCLEOLIN NUDT3 NUP205 NUS1 OLA1 OPTN ORAI2 ORC4 ORMDL2 ORMDL3 OSBPL10 OTUB1 OTUD6A OVCH2 P3H2 PALD1 PAOX PAQR5 PARVB PAX5 PBX2 PCYT1A PDCD4 PDF PDGFRA PDIK1L PDP2 PDZD8 PDZRN3 PEDS1 PEDS1-UBE2V1 PEX13 PEX2 PEX26 PFAS PFN1 PGAM1 PGAM4 PGAM5 PGAP4 PGBD4 PGBD5 PGCKA1 PGPEP1 PHAX PHC3 PHF20 PHGDH PHLDA3 PHPT1 PIAS2 PIGG PIGO PIK3R2 PIPOX PITPNB PKIA PKNOX1 PLAAT3 PLCB3 PLEKHB2 PLEKHG2 PLEKHM3 PLIN3 PLP1 PLXDC2 PMAIP1 PMPCA PNP PNPLA3 PNPO POFUT1 POGLUT3 POLD4 POLQ POLR3A PORCN POU2F1 PPDPF PPIA PPIC PPID PPP1R16B PPP2CA PPP2R1B PPP6R1 PPWD1 PPY PRICKLE1 PRIM1 PRKAG1 PRKAR2A PRKD2 PRKX PRMT3 PROSER2 PRRC2B PSMA3 PSMB2 PTBP3 PTCD3 PTEN PTPN14 PTPN2 PTPRT PURA PURB PUS10 PVR PXMP4 PXN PYCR3 QPRT QSOX1 RAB10 RAB11B RAB12 RAB28 RAB31 RAB3B RACGAP1 RAD21 RAD23B RAD51 RAN RANGAP1 RAP2B RASD1 RAVER2 RBL1 RBM15B RBM23 RBM27 RBM4 RBM41 RBM43 RBM4B RBM8A RBMS2 RCC2 RDH10 RDH11 REEP3 REL RFT1 RFWD3 RFX1 RGS16 RGS5 RGS9BP RHBDL2 RHOG RND2 RNF11 RNF138 RNF146 RNF170 RNF19B RNF216 RNF222 RNFT2 RPA1 RPH3AL RPL10A RPL13A RPL14 RPL22 RPL7A RPP14 RPS6KA5 RPSA2 RRAD RRP36 RSBN1L RSPH3 RSPO1 RSRC2 RUNX1T1 RUVBL1 RXRB SACK1F SACK1H SAMD12 SAMD8 SAMTOR SAPCD2 SAR1A SATB1 SBK1 SBNO1 SCD SCO1 SDK2 SEC14L4 SEC22C SEC23B SEC24A SEMA6A SEMA6B SEPTIN2 SEPTIN3 SERINC1 SERPINA3 SESN3 SETD1B SETD5 SFMBT2 SGO1 SH3BP2 SHE SHH SHISA9 SIGLEC6 SIGMAR1 SIK2 SINHCAF SKP1 SLC16A10 SLC16A5 SLC1A5 SLC22A3 SLC22A6 SLC25A33 SLC25A46 SLC26A2 SLC29A1 SLC2A12 SLC35B4 SLC35E1 SLC35F6 SLC36A1 SLC38A1 SLC38A4 SLC38A5 SLC43A2 SLC43A3 SLC4A1 SLC5A6 SLC60A2 SLC68A1 SLC9A1 SMC1A SMCR8 SMG1 SMIM7 SMYD4 SNRNP27 SNU13 SNX1 SNX22 SOD1 SOD2 SORBS2 SOX11 SOX4 SPA17 SPART SPATA2 SPECC1 SPIB SPIDR SPIRE1 SPPL3 SPRING1 SPTLC2 SRCAP SRD5A3 SS18 SSBP2 SSC5D SSX2 SSX2B ST3GAL1 ST3GAL2 ST3GAL5 ST6GAL1 STC2 STEAP2 STK35 STMN3 STRN STRN3 STX12 STXBP2 SUDS3 SULT1B1 SURF6 SUSD1 SYNGR1 SYNPO2L SYT15 SYT7 TADA2A TAF4B TANGO2 TAOK1 TAS2R5 TAX1BP1 TAX1BP3 TBPL1 TBX20 TCEANC2 TCF21 TCOF1 TDRD1 TEAD1 TECPR1 TECPR2 TENM1 TENT5B TEP1 TERF2 TERF2IP TERT TEX22 TFDP1 TFDP2 TGFBR2 THAP2 THEMIS2 THRA THY1 TIAL1 TIGD6 TIMM29 TLCD4 TM4SF18 TMEM109 TMEM120B TMEM130 TMEM154 TMEM168 TMEM170A TMEM184B TMEM192 TMEM239 TMEM250 TMEM40 TMEM43 TMEM50A TMF1 TMSB4X TMX4 TNFAIP8 TNFSF14 TNPO3 TNRC6A TNRC6B TOMM70 TPPP TPRG1L TRAF3IP2 TRAP1 TRAPPC1 TRAT1 TRIM72 TRIOBP TRMO TRMT9B TRPV2 TRUB2 TSC22D2 TSEN34 TSHZ2 TSPAN14 TSPAN3 TSPAN31 TSPAN6 TSPYL1 TTC8 TTLL5 TTLL7 TTPAL TUBD1 TULP4 TUSC2 TYRO3 UBA2 UBE2G1 UBE2G2 UBE2V1 UBLCP1 UBN2 UCP2 UEVLD UGGT1 UMPS UNC13A UQCRB URGCP-MRPS24 UROS USO1 USP22 USP37 UTP4 UTP6 VAMP4 VDAC1 VEGFA VEZT VMA21 VPS28 VPS41 VPS53 VSIG1 VSNL1 VWA1 VWC2 WASF2 WASL WDPCP WDR13 WDR17 WDR45B WDR6 WIPF2 WNK1 WSB1 WWC1 XKR4 XPC XPNPEP3 XPO5 YAE1 YIPF4 YIPF5 YME1L1 YOD1 YTHDC1 YWHAB YY1 ZBTB10 ZBTB18 ZBTB40 ZBTB5 ZBTB7A ZBTB8A ZC3H15 ZDHHC22 ZDHHC6 ZEB1 ZER1 ZFAND4 ZFP14 ZFR2 ZMAT2 ZMIZ2 ZMYM1 ZNF101 ZNF106 ZNF117 ZNF138 ZNF154 ZNF175 ZNF208 ZNF226 ZNF264 ZNF274 ZNF28 ZNF281 ZNF302 ZNF318 ZNF320 ZNF324B ZNF34 ZNF347 ZNF354A ZNF384 ZNF417 ZNF429 ZNF460 ZNF485 ZNF486 ZNF507 ZNF529 ZNF548 ZNF550 ZNF551 ZNF570 ZNF573 ZNF584 ZNF585B ZNF589 ZNF616 ZNF620 ZNF621 ZNF655 ZNF677 ZNF70 ZNF708 ZNF736 ZNF738 ZNF74 ZNF747 ZNF772 ZNF784 ZNF786 ZNF793 ZNF805 ZNF813 ZNF841 ZNF85 ZNF860 ZSCAN23 ZSCAN29 ZSWIM7 ZWINT ZYG11B
